Paper: PMC7277211
Source: Rummagene, which extracts columns of genes from supplementary tables. Genes are given as human symbols even where the study used another organism, and not in the table's order.

Column: biomolecules-10-00701.nxml--Enzyme_Name
Caption: PMS genes that demonstrated a cancer-dependent alteration in their expression at the protein level (**Table 1**)  Cancer-dependent expression profile of selected PMS encoding proteins. ribonucleotidereductase isozymes M1 and M2 (RRM1 and RRM2, respectively), Phosphoglycerate Kinase (PGK1), Deoxythymidylate Kinase (DTYMK), Pyruvate Kinase Muscle (PKM), Phosphoglucomutase 5 (PGM5), Glycogen Phosphorylase, Muscle Associated (PYGM), Amine Oxidase Copper Containing 3 (AOC3), Betaine-Homocysteine Methyltransferase (BHMT2), Carbonic Anhydrase IV (CA4), Hydroxysteroid 11-Beta Dehydrogenase 1 (HSD11B1)RRM1RRM2PGK1DTYMKPKMPGM5PYGMAOC3BHMT2CA4HSD11B1
Genes (11): PGK1 AOC3 PKM PYGM PGM5 HSD11B1 CA4 DTYMK RRM1 RRM2 BHMT2
